Source: Rummagene, which extracts columns of genes from supplementary tables. Genes are given as human symbols even where the study used another organism, and not in the table's order.

Genes (282): ABCC1, ABCG2, ACO1, ACSF2, ACSL1, ACSL3, ACSL4, ACSL5, ACSL6, ACVR1B, AGPAT3, AIFM2, AKR1C1, AKR1C2, AKR1C3, ALB, ALOX12, ALOX12B, ALOX15, ALOX15B, ALOX5, ALOXE3, ANGPTL7, ANO6, ARRDC3, ASNS, ATF3, ATF4, ATG13, ATG16L1, ATG3, ATG4D, ATG5, ATG7, ATM, ATP5MC3, ATP6V1G2, AURKA, BACH1, BAP1, BECN1, BID, BMAL1, BNIP3, BRD4, CA9, CAND1, CAPG, CARS1, CAV1, CBS, CD44, CDKN1A, CDKN2A, CDO1, CEBPG, CHAC1, CHMP5, CHMP6, CISD1, CISD2, CP, CS, CUL1, CXCL2, CYBB, CYBRD1, DDIT3, DDIT4, DNAJB6, DPP4, DRD4, DRD5, DUOX1, DUOX2, DUSP1, EGFR, EGLN2, EIF2AK4, EIF2S1, ELAVL1, EMC2, ENPP2, EPAS1, FADS2, FANCD2, FBXL5, FBXW7, FH, FLT3, FLVCR1, FTH1, FTL, FTMT, G6PD, GABARAPL1, GABARAPL2, GABPB1, GCH1, GCLC, GCLM, GDF15, GLRX3, GLS2, GOT1, GPT2, GPX2, GPX4, GSS, HAMP, HAVCR1, HBA1, HELLS, HEPH, HERPUD1, HFE, HIC1, HIF1A, HILPDA, HMGB1, HMOX1, HMOX2, HNF4A, HPX, HRAS, HSD17B11, HSF1, HSPA5, HSPB1, IDH1, IFNG, IL33, IL6, IREB2, ISCU, JDP2, JUN, KEAP1, KLHL24, KRAS, LAMP2, LCN2, LONP1, LPCAT3, LPIN1, LTF, LURAP1L, MAFG, MAP1LC3A, MAP1LC3B, MAP1LC3C, MAP3K5, MAPK1, MAPK14, MAPK3, MAPK8, MAPK9, MCOLN1, MIOX, MT1G, MT2A, MT3, MTDH, MTOR, MUC1, MYB, MYC, NCF2, NCOA4, NEDD8, NF2, NFE2L2, NFS1, NGB, NNMT, NOS2, NOX1, NOX3, NOX4, NOX5, NQO1, NRAS, OTUB1, OXSR1, PANX1, PCBP1, PCBP2, PCK2, PEBP1, PGD, PHKG2, PIK3CA, PLIN2, PLIN4, PML, PRDX1, PRDX6, PRKAA1, PRKAA2, PRNP, PROM2, PSAT1, PTGS2, RB1, RELA, RGS4, RIPK1, RPL8, RPS27A, RRM2, SAT1, SAT2, SCD, SCP2, SELENOS, SESN2, SETD1B, SIRT1, SKP1, SLC11A2, SLC1A4, SLC1A5, SLC22A17, SLC2A1, SLC2A12, SLC2A14, SLC2A3, SLC2A6, SLC2A8, SLC38A1, SLC39A14, SLC39A8, SLC3A2, SLC40A1, SLC46A1, SLC7A11, SLC7A5, SNX4, SOCS1, SP1, SQSTM1, SRC, SRI, SRXN1, STAT3, STEAP2, STEAP3, STMN1, TCIRG1, TF, TFAP2C, TFR2, TFRC, TGFBR1, TLR4, TMBIM4, TNFAIP3, TP53, TP63, TRIB3, TSC22D3, TUBE1, TXNIP, TXNRD1, UBA52, UBB, UBC, ULK1, ULK2, VDAC2, VDAC3, VEGFA, VLDLR, WIPI1, WIPI2, XBP1, YWHAE, YY1AP1, ZEB1, ZFP36, ZFP69B, ZNF419
Column: Table_1.docx-0-Ferroptosis_and_iron-metabolism_related_genes
Caption: the GENCODE database (22). In addition, 296 ferroptosis and iron-metabolism related genes (FIRGs) ( **Table S1**)  Click here for additional data file

Paper: PMC9520776
